Paper: PMC7492958
Source: Rummagene, which extracts columns of genes from supplementary tables. Genes are given as human symbols even where the study used another organism, and not in the table's order.

Column: BMRI2020-4985014.nxml--Description
Caption: immune biomarkers of a variety of immune cells and different T cells in CMM (**Table 2**)  Correlation analysis between ESRP1 and related genes and biomarkers of immune cells in CMM (TIMER)CorCD8+ T cellCD8BT cell (general)CD3ECD2B cellCD79AMonocyteCD115(CSF1R)TAMCD68IL10M1 macrophageIRF5COX2(PTGS2)M2 macrophageVSIG4MS4A4ANeutrophilsCD11b (ITGAM)CCR7Natural killer cellKIR2DL3KIR2DL4KIR3DL1KIR3DL2KIR3DL3KIR2DS4Dendritic cellHLA-DQB1HLA-DRAHLA-DPA1BDCA-1(CD1C)BDCA-4(NRP1)CD11c (ITGAX)Th1STAT4STAT1IFN-g (IFNG)TNF-a (TNF)Th2STAT6STAT5AIL13TfhIL21Th17IL17ATregCCR8STAT5BTGFb (TGFB1)T cell exhaustionCTLA4LAG3TIM-3 (HAVCR2)GZMB
Genes (32): CCR7, CCR8, CD2, CD3E, CD68, CD79A, CD8B, CTLA4, GZMB, HLA-DPA1, HLA-DQB1, HLA-DRA, IL10, IL13, IL17A, IL21, IRF5, KIR2DL3, KIR2DL4, KIR2DS4, KIR3DL1, KIR3DL2, KIR3DL3, LAG3, MS4A4A, STAT1, STAT4, STAT5A, STAT5B, STAT6, STIM1, VSIG4
